Paper: PMC10599748 (part 1 of 2)
Source: Rummagene, which extracts columns of genes from supplementary tables. Genes are given as human symbols even where the study used another organism, and not in the table's order.

Column: aging-15-205081-s009.xlsx-Supplementary_Table_9-Supplementary_Table_9_Mitochondria-associated_genes
Caption: set of 23 mitochondria-associated cellular component genes; 1576 genes were identified as mitochondria-associated genes (**Supplementary Table 9**)
Genes (21): FIS1 BAK1 PINK1 RHOT2 CPT1A MUL1 MGARP MFN1 GDAP1 DMPK MFN2 ARMCX3 ABCB6 BNIP3 TOMM20 FUNDC1 RHOT1 TOMM20L FUNDC2 TOMM40 SYNJ2BP

Column: aging-15-205081-s009.xlsx-Supplementary_Table_9-Unnamed_1
Caption: set of 23 mitochondria-associated cellular component genes; 1576 genes were identified as mitochondria-associated genes (**Supplementary Table 9**)
Genes (17): SAMM50 TOMM40 ANKZF1 MTX3 TOMM70 TOMM40L TOMM20 MTX1 TOMM20L TOMM6 MTX2 MFN1 TOMM5 TOMM7 PINK1 DNAJC11 TOMM22

Column: aging-15-205081-s009.xlsx-Supplementary_Table_9-Unnamed_2
Caption: set of 23 mitochondria-associated cellular component genes; 1576 genes were identified as mitochondria-associated genes (**Supplementary Table 9**)
Genes (463): MTHFD2 MRPS12 ALKBH7 ACSM1 ACO2 TRAP1 RPS3 MRPS35 IARS2 AK4 PDE12 HOGA1 SOD2 MRPL27 NDUFAF7 PRIMPOL SUCLA2 ETHE1 MTRF1L PMPCA MRPL47 MRPS26 ATXN3L ATXN3 GRPEL1 SARS2 SIRT4 ACSS1 CA5B VDAC1 TRNT1 MCAT MRPL43 BCO2 MRPL18 DAP3 MRPL4 OGDH IDH2 ABHD10 ATAD3A NSUN4 TRMT10C FASTKD5 CCAR2 MRPL48 MTERF1 RIDA ARL2BP MTG2 MTERF4 ACSM6 HSD17B10 HADH MRPS22 ARG2 SDHAF4 MRPS7 DHRS2 MRPL57 SUCLG2 CHCHD1 CBR4 MAIP1 LDHAL6B EARS2 TYMS LACTB2 MRPL45 MRPL55 MRPS27 PDSS1 NME4 ACSF3 GCSH HAGH SDHAF3 HTD2 MMUT VDAC2 PCCA MRPL10 DHTKD1 STYXL1 ARL2 PDE2A SNCA TOP3A ACOT2 AK3 FTMT MRPL22 GUF1 C1QBP COQ3 DMGDH MRPL36 MRPL51 NDUFA7 NDUFA9 MRPL3 LONP1 NUDT1 ACAT1 MRPL16 MRPL32 FLAD1 ATG4D MTHFD2L FPGS MRPL40 TRIT1 MRPS30 UQCRC2 PDK1 ALAS2 LYRM4 NR3C1 NAGS PPIF MRRF TOP1MT TUFM TIMM44 SHMT2 TP53 MRM2 MRPL58 IDH3A MRPL34 IDH3G GCDH PDK2 ACSM4 WARS2 PARG AKR1B15 NUDT13 DECR1 ABCE1 ACSM5 MARS2 MRPL38 REXO2 LYRM7 TMLHE AASS PRDX3 AGXT2 PCK2 DNA2 MRPL50 MRPL21 POLG2 ACADVL LARS2 AADAT MRPS5 ELAC2 PDSS2 IBA57 ETFDH DGLUCY SLC25A5 ACSM3 MRPS17 MRPL15 DNAJC15 DNAJA3 MRPL14 BLOC1S1 MRPS2 NDUFA10 RPUSD3 GLS2 TSFM ISCA1 PDHA1 MRPL11 LRPPRC MRPL44 MRPL17 MRPS16 YARS2 FECH PDK4 MRPL30 CYP27A1 MDH2 MRPS9 CREB1 GPT2 SUOX MRPL37 GFM2 MRPS18B ACADSB MRPL49 GADD45GIP1 SMDT1 RPUSD4 KARS1 GLDC ACSM2A BDH1 ACADM ACAD10 PDHX NDUFS2 MLYCD ACADL MALSU1 SUCLG1 TXN2 MTHFD1L MRM3 ALDH4A1 MRPL19 NAXD PITRM1 CLPX ALDH6A1 MRPL13 ATP5F1D MRPS28 NUDT2 ATP5F1B NDUFS8 CDK1 PUS1 PYCR2 SUPV3L1 BCKDHB ACSS2 LIPT2 MRPL20 COASY GLRX2 GOT2 MRPL52 ME3 ACOT9 MRPS18C GLUD1 PYCR1 MRPS18A PCCB FASTK GRSF1 CHPF RNASEL FDX1 PPM1K ISCA2 PC DLD MRPL2 HADHB ABAT TP53AIP1 ECHS1 PDPR HYKK GLS ACSM2B MRPS14 DIMT1 HARS2 TK2 HIBCH ALDH7A1 CARS2 NSUN3 NFS1 MTG1 PDP1 HSPE1 MRPL24 TRMT5 OXCT2 CPS1 NMNAT3 DHX30 TST BTD GLRX5 COQ5 OXCT1 FARS2 ASPNAT DGUOK NUBPL TFB1M SDHAF2 RARS2 TARS2 BCAT2 CS POLDIP2 RAD51 NARS2 TRUB2 DLAT MMAA NAXE NT5M MTRFR HIBADH MRPL9 AUH MMAB TWNK MTHFS GFM1 MRPS21 DBT PHYKPL THEM5 TRMT61B D2HGDH MRPS33 ALDH5A1 ATP5F1C SCO2 ATP5F1A CYP11A1 IDH3B ACAD8 ACADS IVD MRPS15 HADHA OGDHL FOXO3 GSTZ1 PARK7 TDRD7 MRPL53 NADK2 MCCC1 ALDH1L2 MIPEP GSR PARS2 ALDH2 PIN4 DDX28 ADHFE1 MPG HSPA9 SIRT5 UQCC2 DLST DUSP21 FASTKD4 NDUFS1 PDP2 ACSS3 MRPS6 TEFM GLYAT ETFBKMT MRPL33 MPV17L2 PRORP TERT ACP6 BCL2L1 ACSF2 MTERF2 DNAJC19 ALAS1 PDHA2 FDXR CASQ1 CLPP CA5A PTCD1 THEM4 PRDX5 OXA1L MRPL42 FDX2 HMGCS2 PABPC5 AGXT MRPL28 AMT ISCU SOD1 TFAM HMGCL ERAL1 ATP5F1E BCKDK MRPS10 LRRK2 HSPD1 PDK3 PDHB MRM1 SARDH MECR PPA2 ERBB4 BCKDHA MCEE MRPL46 DARS2 FH SSBP1 ACAA2 ETNPPL FAHD1 MRPS34 PMPCB POLRMT KGD4 HSD17B8 PAM16 SDHAF1 NDUFAB1 DHFR2 MRPL12 MRPL35 MRPS11 DTYMK MRPL41 POLG MRPS31 LRRC59 GSTK1 GPX1 FASTKD2 OTC LIAS MCCC2 TXNRD2 FXN PRODH SHC1 LIPT1 MRPS24 MRPL54 ECI1 NDUFB8 ETFB TFB2M MRPL39 MPST NDUFS7 ETFA ALDH1B1 ME2 CCNB1 NDUFS3 GRPEL2 OAT NUDT9 ADPRS MRPL23 ATP5PB SIRT3

Column: aging-15-205081-s009.xlsx-Supplementary_Table_9-Unnamed_3
Caption: set of 23 mitochondria-associated cellular component genes; 1576 genes were identified as mitochondria-associated genes (**Supplementary Table 9**)
Genes (228): SURF1 CPT1A NDUFS8 BID SCO1 COQ8A NDUFC2-KCTD14 FUNDC2 COX4I1 ATP5PF BNIP3 RHOT1 GDAP1 IMMT COX5A SAMM50 NDUFA9 COX7A2L NDUFB8 UQCRQ ATP5MJ TIMM23B MT-CO1 ATP5PD NDUFA10 ATP5F1C SCO2 COA3 MICOS10 MPC1 CHCHD3 STMP1 NDUFS5 MICU1 ATP23 GRPEL2 SDHA UQCR10 NDUFA12 SOX10 TAMM41 MPC2 COQ4 MCU NDUFB11 MCUB UQCRHL DNAJC11 ATP5MC3 ATPSCKMT STAR SARM1 MICOS13 SNCA MT-ND4L SMDT1 NDUFB9 NDUFA3 NDUFS2 TOMM6 COX6B2 ARMCX3 ROMO1 NDUFB3 WDR93 PET100 COQ3 COXFA4 NDUFAB1 ATP5F1A LYN BAK1 ATP5PB FIS1 MT-ND5 COX7A1 L2HGDH NOA1 NDUFV1 MT-ND1 TIMM10B TIMM29 ETFDH COX18 TOMM7 TIMM23 TOMM70 COX7A2 ANKZF1 IMMP1L UQCRC2 OPA1 MT-CYB NDUFA13 RHOT2 PINK1 PAM16 COX11 OXA1L MFF UQCRFS1 DNAJC19 ATP5MG ATP5F1E COX16 UQCC3 NDUFAF5 FOXRED1 TMEM70 COXFA4L3 COA1 TOMM22 IMMP2L ATP5F1D NDUFB4 COQ8B COXFA4L2 ATP5MC2 NDUFS7 ABCB6 COX6A2 SLC25A6 MTLN MFN2 SDHB MT-ND4 UQCRH NDUFB10 SDHAF4 NDUFB7 APOOL NDUFB2 NDUFS1 NDUFV3 SLC25A4 TIMM21 SPG7 SLC25A19 TIMM50 DNAJC15 NDUFA7 BCS1L CHCHD10 COX6A1 AGK DMAC1 NDUFA5 NNT ATP5MC1 ABCB10 ATP5ME TOMM40L FUNDC1 UQCRC1 MICU2 NDUFS3 TIMM10 MT-ND2 ATP5PO NDUFS6 MUL1 COX7B NDUFV2 GRPEL1 CYC1 UQCRB COX15 CHCHD6 TOMM20 SYNJ2BP NDUFB6 TIMM22 NDUFC2 DMPK MTX2 NDUFA8 NDUFB1 SDHD NDUFC1 NDUFA2 MFN1 DMAC2 MPC1L TOMM5 SLC8B1 MT-ND3 LRRK2 NDUFA11 TMEM177 COX4I2 NDUFA1 TIMM17B SDHC SFXN1 COQ2 TIMM17A BDH1 COX7B2 PARK7 TOMM40 TOMM20L DUSP21 AFG3L2 TMEM11 PISD ATP5F1B PPOX CNR1 NDUFB5 APOO ATP5MGL COQ5 COQ7 MTX3 ATP5MF CISD1 NDUFS4 MTX1 MGARP ATP5MK MT-ATP8 MCUR1 NDUFAF1 COQ6 SLC25A3 NDUFA6 MT-ATP6 PPIF

Column: aging-15-205081-s009.xlsx-Supplementary_Table_9-Unnamed_4
Caption: set of 23 mitochondria-associated cellular component genes; 1576 genes were identified as mitochondria-associated genes (**Supplementary Table 9**)
Genes (134): AFG3L2 APOOL NDUFC1 APOO NDUFA5 BCS1L MICU2 TIMM17B NDUFA11 NDUFB10 DMAC2 MT-ND5 TIMM23 UQCRQ SDHAF4 ATP5MGL DNAJC19 PAM16 NDUFB9 SPG7 UQCRC2 NDUFA2 ATP5ME NDUFC2-KCTD14 CHCHD6 NDUFV3 ATP5F1B UQCRHL NDUFA10 NDUFB8 AGK NDUFV2 ATP5PB NDUFS7 TIMM23B MT-ND1 WDR93 GRPEL2 ATP5MK CHCHD10 COX4I2 MT-ND4 DNAJC11 NDUFA9 COX5A SDHC NDUFAF1 NDUFA12 MT-ND3 MT-CYB MICOS13 COXFA4L2 MT-ND2 ATP5F1C NDUFA3 MT-ATP8 TIMM10B NDUFB11 UQCRC1 NDUFC2 ATP5F1E ATP5PF TIMM17A MT-ND4L COXFA4L3 ATP5PO NDUFA1 ATP5MJ DMAC1 ATP5MC1 CYC1 DNAJC15 NDUFV1 NDUFS8 MICU1 NDUFS2 ATP5MG SNCA NDUFB3 COX6A1 UQCRH ATP5F1A TIMM22 SMDT1 NDUFS6 NDUFAB1 COX6A2 NDUFS4 SDHA ATP5F1D ATP5MC3 GRPEL1 FOXRED1 ATP5MF ATP5MC2 UQCC3 NDUFA13 IMMT NDUFA6 IMMP1L MT-CO1 COXFA4 ROMO1 SLC25A6 NDUFB6 PARK7 NDUFB7 MCU ATP5PD TIMM21 NDUFB1 TIMM50 SDHD NDUFS3 SDHB UQCR10 NDUFS5 IMMP2L NDUFB2 NDUFA7 MT-ATP6 NDUFB4 PPIF NDUFS1 NDUFB5 MCUB COX4I1 CHCHD3 UQCRB MICOS10 NDUFA8 TIMM10 TIMM29 UQCRFS1

Column: aging-15-205081-s009.xlsx-Supplementary_Table_9-Unnamed_5
Caption: set of 23 mitochondria-associated cellular component genes; 1576 genes were identified as mitochondria-associated genes (**Supplementary Table 9**)
Genes (1018): GPT2 TIMM13 MRPS15 MRPL32 ACAD10 SLC25A48 DARS2 SLC25A29 MT-ATP8 MRPL44 BOK WASF1 BAD PI4KB TAMM41 NDUFB5 CASQ1 COX7B2 COQ8B MRPL30 GPER1 MTRFR RPUSD3 SHC1 SLC8B1 NLN MLYCD RPS6KB1 BCAT2 ACSL1 TXNIP ATAD3B ATP23 SIRT5 UQCC1 HSPD1 PLA2G4A NME2 COQ10B IMMT LARS2 SUCLG1 TMLHE MRS2 MCL1 MRPL27 COX10 PDK2 SLC25A25 CLPX UCP1 FLVCR1 SPNS1 TOP3A TMEM14A MLXIP PUS1 MFN2 MICU3 TSFM RHOT1 ATG4D TRIM14 ACSF2 MRPL41 MRPL12 PPP1CC TWNK NDUFS6 MRPS17 FOXRED1 NDUFC1 MRPL45 NIPSNAP2 COX18 DDX28 TRMT10C TIGAR PPP1R15A TUFM ALKBH7 MRPL24 NDUFA5 NDUFS8 ACSS1 SORD CKMT1B TOMM7 MCU GPAM FKBP8 PRELID2 COX19 SARS2 DUSP18 NAXD SLC9B2 HOGA1 HSD17B8 GRPEL2 NUDT2 CPT2 FBXL4 COX6B2 ABCF2 MRPS18C COX5B MT-ND4L MTX2 SLC25A38 GLS2 AMBRA1 HMGCS2 HSD3B2 SLC25A11 ALDH7A1 COXFA4L2 SRC CYP11B1 PET100 HSPA9 FXN ACSL3 PMPCB ALDH4A1 MTHFD1L DECR1 ANXA1 GLRX2 TIMM44 SFXN3 NDUFB3 OXA1L SLC44A1 DNAJC11 ADPRS LIAS ACSM1 DLD NDUFS7 AK2 PRDX5 BCL2 RDH13 TTC19 STAT3 FASTK MRPL40 AASS VDAC2 NDUFA13 CMC4 UQCC2 L2HGDH CYP2E1 HADHB STARD13 ATP5MC2 REXO2 CCDC90B SLC25A5 ACO2 SLC25A45 GDAP1 GOT2 ALDH6A1 IKBKE RNF5 ACSM5 ABCB10 NMNAT3 HARS2 GPX1 APOO HTRA2 PEBP1 COX7C GPAT2 SUOX SLC27A3 LRRK2 PANK2 AMT MRPL37 FLAD1 LRPPRC SARM1 ECHS1 ISCA2 SNCA SLC25A15 GSR NOA1 HIGD1A ABCB7 COXFA4L3 TMEM65 ACADVL ATP5MF BCL2L13 GUF1 MGARP ACSM2A GLS FDXR MCCC2 VAT1 CYP27B1 AK4 SLC25A4 UQCR11 NDUFAF1 NUDT9 MRPS23 TRIT1 TST CYP24A1 OTC TIMM23B MMUT MRPL34 TIMM21 MRPL42 RAB11FIP5 MRPS27 SURF1 DGUOK TRUB2 SLC25A30 SCO1 LDHD MRPS33 MTX1 SFXN2 NDUFB4 GCDH LACTB2 CRLS1 LRRC59 TIMM29 PARS2 CDS2 ATP5F1D DLST ISCA1 ATAD3A SUCLA2 PHB1 MCEE GIMAP5 COX15 MRPL17 SLC25A33 PC ECI1 MFF VAMP1 MRPL19 MTERF4 PRELID3A TXN2 ASPNAT MRPS18A ACSM4 TOMM40L POLDIP2 NME4 MPC1 BDH1 ALDH5A1 RPS27A PRODH SLC25A36 VRK2 MCUB MPV17 PMPCA SPATA18 TIMM10 COA1 BID ABCB8 NDUFA3 LYRM4 VDAC1 UQCRB OXCT1 GOLPH3 ACADM TRMT5 ABCG2 SNN DNM1L NDUFC2-KCTD14 LDHAL6B SLC25A10 CKMT2 BPHL MRPS31 PDE12 MSTO1 MTCH1 DAO ATP5F1E RIDA UBC NLRX1 TMEM14C NDUFS4 HK2 RPUSD4 RMDN3 UQCRC1 EARS2 IFI6 LGALS3 ACADS PLA2G4B CA5B ACAD9 FASTKD2 ERBB4 TIMM17A COQ6 RARS2 CYB5R3 SLC25A13 NAGS SPG7 ATCAY MRPL21 GK MRPS25 COX6A1 BCS1L COX11 MCUR1 MECR ATP5MG NDUFB1 COX8A ATXN3L SPATA19 COX6C MUL1 CPT1B SUPV3L1 MRPS35 CREB1 MAOB NR3C1 NDUFA7 TOMM6 UQCC3 MRPS10 CBR4 COQ4 ARMCX2 FASTKD5 COXFA4 TOMM5 SHMT2 IMMP2L PLD6 SLC25A23 BECN1 MRPL36 ATP5MJ CYP1A1 HTD2 BNIP3 MGST1 PARG MRPL35 MTCH2 AIFM1 PPM1K CIAPIN1 TIMM10B TDRD7 MT-ATP6 LIPT2 NUDT13 ETFDH ASS1 MRPL58 CEP89 GLDC FAHD1 OAT COX14 FOXO3 IDH3A TMEM135 ATXN3 HADHA AKAP1 CPOX MX1 COX6B1 MRPL43 POLG PLEKHN1 ATPSCKMT SLC25A32 NADK2 MRPL4 ACAA2 SLC25A16 MIMS2 COX7A2L NSUN4 MRPL10 ACAT1 TOMM40 OXCT2 CYC1 NDUFA9 GRPEL1 MAVS THEM5 FECH DUSP21 USP30 MTLN MRRF ACSM6 PIN4 ERAL1 COX7A2 PTPMT1 SOD1 ULK1 PYCR2 TERT CYP11A1 MIGA1 MTERF2 PGAM5 TYMS TMEM11 PDSS1 NDUFA1 ARMCX1 TK2 FATE1 MRPL13 NDUFS5 SUCLG2 MPST ACSL5 PDE2A SLC25A44 FDX2 GSTZ1 SLC25A12 VDAC3 ABHD10 IVD ARL2 CRAT IARS2 CHDH DNAJC15 ENDOG UQCRQ NRGN MRPL22 BIK PTCD3 PABPC5 ATP5PB ACP6 DNA2 ALDH18A1 PLN NDUFA12 SLC25A3 PITRM1 STYXL1 HSPE1 MFN1 DHRS2 CHCHD1 MRPS30 ACADSB SLC25A24 MT-ND6 LYRM7 BCL2L11 DTYMK PDK1 SNPH ABCB6 NFS1 MAIP1 PGS1 POLRMT PDSS2 FPGS MRPL1 COQ3 PRORP ALDH2 NDUFAF6 ABCE1 PSEN1 PNPLA7 HSD3B1 HIBCH MRPL50 STMP1 SARDH DMGDH TMEM177 MARS2 TOMM20 NDUFB6 NDUFAF4 MTHFD2L SLC25A14 ACOT9 CNR1 PDHA1 SFXN5 CARS2 MIEF2 COX20 COX7A1 SLC25A41 SLC25A39 UQCRFS1 DMAC2L CS OGT CHCHD6 MTHFD2 ALDH1L2 IDH3G ATF2 PDHA2 KGD4 NGRN FIS1 TOMM22 GFM2 GNPAT PLSCR3 NT5M MIPEP ETFB MDH2 COX6A2 PAM16 DNAJC30 SLC25A21 PDK3 NNT PARK7 PMAIP1 GLRX5 SLC11A2 TIMM23 NDUFV3 DHTKD1 NDUFAF3 LETM2 SLC25A20 CHCHD7 MTHFS CHCHD2 PARL QTRT2 CALM3 TOP1MT TIMM9 BTD POLG2 MRPS9 BCKDHA TIMM50 NDUFB2 EXOG CKMT1A SDHC ACAD11 CHCHD10 PDP1 TIMM22 BCL2L10 NDUFAF5 SDHB COA6 MICOS10 MT-CO2 GLUD1 SLC25A51 ADAP2 FDX1 IBA57 NME1 MPC1L OMA1 BAK1 MRPS12 COX7B SDHAF4 WARS2 QTRT1 TP53 CNP MRPL28 NDUFB11 ETFA ETNPPL MTG1 ACSL6 TIMM17B EFHD1 BMF HADH SLC25A28 SLC25A2 BRI3BP GATM SLC8A3 MRPS22 RNASEL ME3 MRPL20 TRAP1 TRIAP1 GADD45GIP1 UQCR10 AUH TMEM126A MICU1 CHCHD3 AIFM2 ME2 SIRT4 SLC25A31 MRPS26 MRPL18 TMEM126B MRPL53 ALAS2 GPD2 SOX10 ATP5MK MRPL55 MRPL14 CISD2 MALSU1 NDUFB10 GK2 MRM3 SQOR ABAT MRPL57 TRNT1 BLOC1S1 PDK4 ABCD1 CEBPZOS THEM4 MRPL46 NDUFS2 ACSM2B D2HGDH FH TOMM34 ACSF3 CHCHD5 SLC25A52 UQCRHL COA7 DMAC2 TIMM8A MRPS14 CLU CARD19 IMMP1L ATP5PD DGLUCY SDHAF2 CYP11B2 MT-ND1 HCCS SFXN4 MAPK8IP1 SLC25A26 DAP3 AFG1L STARD7 SLC25A53 SDHD MRPS6 TFB1M RCC1L PHYKPL COASY NDUFC2 COX5A ELAC2 IFI27 NDUFV1 MICOS13 RAF1 PCCB BCKDK NDUFAF7 NDUFS1 NDUFAF2 PRIMPOL ATP5F1A MRPL11 SLC25A6 COQ5 MRPS18B UBB SPART SFXN1 SLC25A35 MCAT SOD2 SLC27A1 GFM1 GRSF1 SLC25A46 NDUFB9 ATP5F1C COQ10A MTG2 MIEF1 ATP5PO PNPT1 CCAR2 MRPS5 TSPO MPC2 ACSM3 TFB2M APOOL ATP5ME IDH2 BCKDHB CALM1 DIMT1 MIGA2 AADAT MT-CYB MMAB MCCC1 AGPAT4 AURKAIP1 CYP27A1 ISCU MX2 TIMMDC1 RNF185 ARMCX3 MTX3 TMEM70 MRPS7 SMDT1 CDK1 AK3 DNAJA3 NDUFAB1 CYB5A MT-ND4 RTN4IP1 CYCS MRPL52 DIABLO NDUFS3 MRPL9 FUNDC1 PRKCA TOMM70 COX4I1 SH3GLB1 ATP5F1B BCL2A1 RPS3 MYOC COQ7 PDPR PTCD1 DMPK MRPS24 DHX30 CAPN2 COX8C GHITM TRMT61B MRPS2 EPHA4 RNF144B MMAA C1QBP YARS2 NDUFA2 MT-CO1 ACSS2 SYNJ2BP FTMT BCL2L1 DHFR2 ETFBKMT NDUFB7 SLC25A18 HAGH UQCRC2 FUNDC2 UBIAD1 CAT AGK HYKK ADHFE1 SMIM20 GSTK1 PDHX MTRF1L ATP5PF CASP8 PPP2R2B NAXE PDHB MRPL33 MRPS34 RAD51 ECSIT ACADL UCP3 AIFM3 RSAD2 COX4I2 PISD RAB32 FARS2 SMCP DLAT AFG3L2 NUDT1 TEFM SIRT3 BCO2 STAR CPS1 MPG COX17 YME1L1 CABS1 MRPL23 PEMT CHPF ARG2 BNIP3L IDH3B LPIN1 SLC25A47 MRPL39 PPIF LIPT1 STOML2 MOAP1 DNAJC19 DMAC1 MRPL48 NDUFA8 NDUFA6 TP53AIP1 NARS2 GCSH MRPS21 FGR SDHAF3 GLYAT COQ8A ATP5MGL MTOR GCAT NDUFB8 PCK2 MRPL49 ALDH1B1 COA4 SAMM50 NSUN3 HAX1 VPS13C TFAM ACAD8 SLC25A34 SDHAF1 ARL2BP ARMCX6 LONP1 ACSS3 PRODH2 TIMM8B ALAS1 PRELID3B MRPL15 LETM1 ATP5MC3 IFI27L2 TXNRD2 SLC25A42 PINK1 MT-ND3 DHODH AKR1B15 WDR93 CPT1A MT3 KMO ANKZF1 GFER ARG1 MTERF3 MT-CO3 CHCHD4 BNIP1 CYB5B MRPL47 MRPL16 MRPL51 UCP2 SSBP1 SLC25A22 HIGD2A DDX3X CIDEA PRELID1 SCO2 PHB2 NDUFA10 MRM2 COA3 C19orf12 HSD17B10 HK1 BCL2L2 PPA2 CLPP COQ9 PYCR1 MT-ND2 SLC25A43 ATP5MC1 MRPS16 MRPL3 HMGCL PPOX PDP2 SLC25A40 REEP1 OPA1 UBA52 RHOT2 TMBIM6 PGR NDUFA11 UQCRH PRDX3 CISD1 ROMO1 DBT SDHA ETHE1 SLC25A27 CA5A COX16 COQ2 TARS2 MYO19 ACACB PCCA TRAK1 SLC25A19 MICU2 LETMD1 LYN MRPS11 KARS1 MTERF1 FASTKD4 MRPL54 SLC25A1 SLC25A37 MRPL2 FZD9 MRPL38 NDUFV2 STING1 GRAMD4 OGDHL MRPS28 ACSL4 OGDH TOMM20L MPV17L2 NUBPL MTFP1 MRM1 CPT1C AGXT2 HIBADH CCNB1 MT-ND5 ACOT2 AGXT AGPAT5 BAX MAOA

Column: aging-15-205081-s009.xlsx-Supplementary_Table_9-Unnamed_6
Caption: set of 23 mitochondria-associated cellular component genes; 1576 genes were identified as mitochondria-associated genes (**Supplementary Table 9**)
Genes (1542): RTL10 RIPK3 SYNJ2BP MAOA ATP5MC1 MRPS9 UQCR11 DUSP21 MRPL39 NR3C1 ATP5MG AGXT EXOG MCUR1 NDUFAF4 SPHKAP MTRF1 STPG1 MRPS17 SLC25A53 PDHA1 COX7B FEN1 LRPPRC BCKDHA FZD9 MRPL48 ANK2 TP53 PSENEN NDUFA1 HIBADH MIEF1 DMPK HMGCL AMBRA1 TRMT5 CLPX CAPRIN2 FUNDC2 MLYCD SLC25A48 TIGAR PLA2G6 BOLA3 UQCRC1 STMP1 HSPD1 ADPRS CHCHD3 NFS1 STOML2 MTG2 SIRT5 NGRN MRPL16 MICU1 UQCRC2 TOP1MT CEBPZOS SMURF1 COX15 TXNRD1 TOMM70 TRUB2 PYCARD TIMM13 ACO1 TCHP METAP1D REEP1 RBFA ETFBKMT PCK1 NDUFS4 KYAT1 HS1BP3 KIF1B MTCH2 NDUFS3 MAVS ABCB8 SLC25A32 CA5A COX10 CCM2 NTSR1 AGMAT P2RY1 ME3 POLRMT IMMP2L RUMY1 PON2 DNAJC5 ETNPPL MYL10 QRSL1 BCO2 NIPSNAP3B SNN ECI1 GLYATL3 DGAT2 TOMM6 MRPS25 AASS MRPS34 PTCD1 IREB2 NDUFB8 SLC44A1 NDUFAF8 GLUD2 P2RY12 PMPCA PGR ECHDC3 PPP1CC POLD4 PEBP1 DAO ACADS PECR APEX1 MRPS26 TIMMDC1 PRDX3 BCS1L CASP8 IDE FIBP BCKDK CHCHD7 SURF1 DLAT GRAMD4 NME6 TRAP1 COX7A1 MRPL37 TMEM71 CASP4 ACAD11 SPNS1 TMEM143 SHMT2 USP30 ATPAF2 NDUFV1 CARD19 NDUFA5 PPM1K DEGS1 YWHAQ TRMU PAM16 CABS1 ARL2 CKMT1B ACAD9 YWHAE MSTO1 GCDH CPNE3 GJA1 OGT DNAJC30 SLC25A38 SLC25A35 MRPL2 MT3 TMEM186 PACS2 NUDT1 SDHAF4 TMEM102 TIMM9 DLD SDHAF2 MCL1 SCO2 STYXL1 TMEM14A MMP2 DTYMK ATAD3A ABHD6 RCC1L CHCHD1 DDX6 WWOX KIFBP ACP6 FASTKD5 CAT ERCC6L2 SLC25A18 ERBB4 PICK1 CBR4 LACTB LONP1 COX6B1 ATP5PO PHYH BMF RSAD1 SSBP1 PANK2 UQCRHL CYP1A1 GOLPH3 OGG1 MRPL28 SLC35F6 UBA52 HOXB9 NDUFV2 NDUFA6 QTRT2 RPUSD3 ARGLU1 NDUFA7 SLC25A27 TMEM135 GATB IDH1 CEP89 MAPK10 CASP9 DEPP1 HAX1 S1PR4 YARS2 CAPN1 FHIT MRPL54 TMEM70 TFDP2 UROS PRIMPOL GOT2 AKAP1 LYN SHC1 UQCR10 ACSBG2 IVD SLC25A22 OTC CCNB1 MALSU1 GLYCTK COX7A2L NDUFS8 PARP9 MARK2 PPP1R13B CA5B STAT3 CYP2E1 RANBP2 PDHX HRK PCCA ENY2 MARS2 GSTP1 PDHB NFU1 ABCB10 GPS2 URI1 DLST TP53AIP1 MTO1 TAT COX4I1 TOMM7 SREBF2 PPOX CMC4 TXNIP NCSTN DHX32 GATC YWHAH ABHD11 UBA1 HSCB CCAR2 CLYBL SLC25A2 NDUFS6 FBXL4 IMMP1L BCL2L13 HTD2 VAT1 LYRM7 SLC25A6 TACO1 IMMT MRPS10 MAOB SLC25A42 MTERF2 GIMAP8 RAP1GDS1 CREB3L4 SCCPDH MTUS1 LIG3 CYP27B1 NDFIP2 YWHAG ABL1 ZDHHC8 OXCT2 TFAP4 NDUFAF2 PINK1 MSRB2 ARMCX3 NNT TOMM34 TARS2 TSPO ACSL4 ADCY10 TRAK2 NFKB1 ALKBH3 MTRF1L CISD1 IDH2 RARS2 RDH13 ATP5MC3 ZNF205 RPS3 CLPB SLC25A14 PARP1 MRM2 NDUFA13 CASP14 SLC25A31 AGAP2 SPART BRINP3 NADK2 CYP2D6 NUDT9 CHCHD10 TOMM40 CMC2 RPS6KA6 MRPL17 NRGN RGS2 ZMIZ2 CYP11B1 CYB5B AKAP8 ETFB D2HGDH COQ9 GLYAT NOC3L CLIC1 TRUB1 COA3 VARS2 BDH1 VRK2 ACAA2 SECISBP2 SUCLA2 PRELID1 ETFA COX11 ANKRD37 CRY1 KLC2 AURKAIP1 CPS1 KANK2 GTPBP3 ATG4D ERAL1 MRPL22 MRPL1 HIGD1A MICOS13 ACSL5 IFI6 TRMT61B RIDA KRAS ATXN3L TPPP NDUFAF6 TIMM22 SFXN1 BRI3BP ATP5F1E HACD3 PMPCB SDHD RACK1 FMC1 FOXO3 HCLS1 LIPT2 WDR81 CFAP410 SLC25A16 MRPL21 SLC9A1 COXFA4 MTFP1 MAP1LC3B STAR SDHA MRPL20 CSKMT ACSF3 TNRC18 WARS2 GRSF1 PTCD3 PYCR2 CAVIN1 CYP27A1 MRPS11 TMEM126A ALAS1 STK11 RAB38 YWHAZ MRPL35 LETMD1 SQSTM1 SLC25A41 ATXN3 MRPL50 CDK5RAP1 PGS1 DDX28 FASTKD4 SACS GPT2 NT5M TUFM PPARGC1A NDUFA11 GCAT CASP8AP2 SOX4 PTCD2 SYNE2 COQ5 AIFM3 STING1 STOM PLA2G4B MAPK3 COX5B PDE12 TWNK PPP3CA SLC25A34 IFI27 MTERF4 PPTC7 MAPK14 MRPS31 AADAT FANCG COX17 LIG1 TMLHE THG1L NBR1 HSP90AB1 FAM124B GK2 MTHFD1L CS GPD2 MRPL44 GPAM PKM CASQ1 ARMS2 MT-ATP8 SUOX HKDC1 PLA2G4A DMGDH ACAD10 ARSB PLSCR3 BRD8 ABHD10 PLN PDZD8 NDUFS1 DHTKD1 ISCA1 MT-ATP6 ABCF2 MRPL52 SOX10 MRPL14 ISCA2 CKMT1A ACSM2A SMCP MRPS2 APOO L2HGDH MTERF1 MAFF YKT6 GK ACO2 AK2 PRORP HEMK1 NDUFB3 CDK1 LARS2 COX18 CLU MT-ND5 SLC25A23 COQ10B UBC DDIT4 COX7C PET117 MRRF ACSM1 MRPS24 DBT MX2 NDUFA9 MT-CO3 MRM1 PET100 THEM4 C1QBP KGD4 DGUOK MX1 COXFA4L3 NKTR PGAM5 SFXN3 BID ATP5PD HAUS3 RSAD2 HINT2 FLAD1 NDRG4 GCK HAP1 LDHD CASP2 GSK3B MRPS28 VAMP1 CIAPIN1 PNPLA7 SPATA19 NAGS DIMT1 ALDH1L2 PPP6C SLC27A3 FOXRED1 GUF1 CNP FASTK ZBTB6 SIRT1 TRIAP1 MMUT MYOM2 PLIN5 MT-CO1 TP63 FXN STX17 RHOT2 ATCAY TOMM5 TSFM NMNAT3 MDH2 MRPS15 ADAM28 MTHFD2 COQ10A GHITM ATP5MK COX7B2 AGTPBP1 MRPS14 FDX1 ALDH6A1 KYAT3 DIABLO PHYKPL COX8A HSPE1 ATAD3C NACC2 TP73 HSD3B2 ACSM5 PPP2R2B NLRX1 RNASEL MCAT MPG ACSF2 GLRX2 MCU ATP7B LIPF CYB5A DNAJC15 LRRC10 TCAIM ATP5F1A RTN4IP1 CYC1 ACBD3 SRI MRPL43 CERT1 NDUFA10 AUH BCL2A1 C10orf67 CEND1 SMDT1 ABCE1 MTHFD1 MAPT CMC1 ACSM2B PPL DYNLL1 SIRT4 TRAF3 TIMM21 SDHAF3 SAMM50 CCDC90B APEX2 COA7 ATP5MC2 SLC9B2 G0S2 CLIC4 PRELID3A PRDX5 PCCB UQCRQ RAB29 COQ2 TYMS COX6A2 HIVEP1 TDRD7 CPOX TRPV1 CHCHD5 NIPSNAP1 PRKACA ABCD1 NDUFS2 SH3BP5 MRPS6 COQ8A MRPL42 CAPN2 GZMB COA5 TMEM11 COX6B2 AIFM1 MRPL51 NAXE FOXO1 TRIM31 GPN1 TUSC3 ALDH1B1 TOMM20L COX7A2 STARD13 VPS13C CRLS1 MCEE TK2 YJEFN3 MAPK9 ENDOG MRPL30 SARDH ACSM3 LIAS HSDL2 MSRA HLCS SQOR SLC27A1 GLYATL2 MTIF3 DUT FBXO7 COQ3 CPT1A MPV17L PRELID3B MUL1 DGLUCY NME1 PITRM1 NSUN3 SH3GLB1 RMND1 MTX3 TIMM50 RIPK1 MYG1 CHPF MRPL19 CPT2 BCL2L2 UBB SIRT2 MTERF3 SELENOO MTFR1 NAXD NSUN4 DMAC2 COQ7 FASTKD3 SLC11A2 PMAIP1 DMAC1 COA4 MRPL15 NDUFB9 ATAD3B ABAT CYP2D7 SUCLG2 TIMM17B MRPS7 TRIM14 MICOS10 VDAC3 ATF2 RRM2B OAT ACSS2 MCCC2 SUPV3L1 SLC8B1 TFB1M ECHS1 MTIF2 PDK1 GLS2 GFM2 MRPL23 NOL6 ANXA1 NDUFB11 COX14 ROMO1 NIPSNAP3A GSDMC NME2 SDHC TICAM1 PDE2A ACOT7 ASPNAT RAF1 HADHB TTC19 ALDH7A1 RAB11FIP5 ELK3 MT-CYB PPP1R15A CYCS TERT STARD7 LRRK2 LETM1 OXR1 TXNRD2 ATG13 EMC8 LDHAL6B NDUFB4 XAF1 DMAC2L UQCC1 CYP24A1 PPP3CC TUSC2 DHX30 DAOA CDS2 NTHL1 SLC25A44 TIMM10B SLC25A37 ACADM PI4KB POU5F1B YWHAB HJURP ALDH5A1 NDUFA2 WDR26 GPX4 MTPAP DNA2 HSPA1A GSR PISD AGK CRAT FASTKD2 MRPL57 RAD51C SNCA NME4 MAP2K2 EFHD1 GTF3C4 PIN1 HK1 SARM1 MMAB TXN2 SLC25A46 ERN1 ARG1 BCAP31 SLIT3 MRPL49 PNPT1 LOC102724023 HCCS NRDC SLC25A30 ILF3 BCL2 PTRH2 IFIT3 PNKD TDRKH CALM1 GLRX5 COQ8B DECR1 DDX21 TAMM41 ALDH4A1 PRODH CYP1B1 HSPA9 PABPC5 GFER BTD ALDH18A1 CRYM DNLZ CNR1 FARS2 TMEM8B CYB5R3 SLC25A29 IARS2 CPT1C TNFRSF1A PPP2CA TFAP2C PRKCA NDUFV3 MAPK1 OPA3 PUS1 ALDH2 PTGES2 PRELID2 FAM110B DCAF8 SLC25A5 MRPL3 MRPS33 PIF1 CLPP GDAP1 LGALS3 BECN1 PRKN PHB2 CCN6 STXBP1 TIMM10 MRPL58 IBA57 SARS2 PRODH2 AFG3L2 PDK4 EARS2 BPHL RPS27A BCL2L1 SIRT3 MT-ND3 ACSL3 COA1 MGARP FGR PHB1 MGST1 COX20 MPC1L MAPK8 TRIT1 COX8C BCLAF3 ATP5MJ COQ6 BCL2L10 ZNF217 SP140 FIS1 DDAH2 DARS2 ALKBH7 OGDHL GNRH1 CISD2 VASN FYN PARG TIMM44 ACSL1 ECH1 AKR1B15 DELE1 SERAC1 MICU3 MRPL18 BCL2L11 BOK MIMS1 USP15 ACADSB PSEN1 NDUFC2-KCTD14 PCK2 CARS2 GPER1 DNAJC11 NOD2 MIEF2 RNF144B BAX ETFDH IDH3B MRPL13 NDUFB2 MRPL10 FTMT MTCH1 THEM5 CPT1B MICU2 MRPL9 ATP5F1B CAMK2A MRPL33 UNG PYURF GLOD4 DUSP18 MPC2 PPP3R1 PI4K2A GADD45GIP1 DCTPP1 BDNF NDUFB10 ACSM6 ISCU ABCG2 BNIP3L TFCP2L1 MRPL4 MCCD1 MRPL38 POR NCBP1 SLC25A36 BBOX1 MIPEP HIBCH NDUFAF1 RAB40AL OLFM4 PARS2 DISC1 NDUFAF7 HARS1 CKMT2 MRPL53 SLC25A4 HSD3B1 HSPA1B SLC25A10 ARMCX1 MRPS12 TSPOAP1 MTFMT OXCT1 POLG GLUL DHRS4 CYP11B2 MRPS23 CYB5R1 NDUFB1 GSTK1 BLOC1S1 SPG7 SLC25A25 SLC25A47 NUDT6 MXD1 RNF5 RHBDD1 APH1A FADS1 DCPS METTL17 SNPH ACOD1 SLC25A3 CHDH SIAH3 NDUFAF3 FDX2 IFI27L2 UQCRH PTPN11 CIDEA FLVCR1 AFG1L SLC22A4 TRMT10C TMEM65 MRPS27 ALAS2 SLC25A40 ME1 GCKR SMIM20 COX5A ALKBH1 SLC25A28 JTB RMDN3 SLC25A19 LRRK1 PERP POLR1G RAB32 NUDT2 ARMCX2 TOMM22 ACAT2 ATP5ME SLC25A13 PTGES COA8 E2F1 HYKK KLK6 MRPS35 IDH3A ATP5MF ENOSF1 TGM2 MRPL32 MTHFD2L HIF3A ARMCX6 NOL7 AIM2 HIGD2A UCP2 GRPEL2 PPP2R1A USP48 GBF1 COXFA4L2 MMAA GABARAPL1 SESN2 KMO SDHAF1 HK2 MPV17L2 KCNJ11 ACOT13 WDR93 OMA1 IFI27L1 AK3 MTRES1 CYP11A1 ECI2 ARL2BP MPC1 NDUFA8 PCF11 TH ABCD3 NDUFAF5 HEATR1 MIGA2 MAPK8IP1 TMEM14C FH PEMT UQCRFS1 FDXR OPA1 MRPS18B SLC25A1 TFAM NUBPL ASB9 TOMM20 ELK1 ATP23 UQCRB GLYATL1B GLYATL1 NOS1 MTX1 HEBP2 MT-CO2 PDPR MRS2 COX6A1 DDX3X ATPAF1 NIF3L1 STAP1 HSDL1 ABCB7 MT-ND1 VHL NDUFB5 FPGS DHFR2 HSD17B8 CWC15 NLRP5 MRPL34 STARD3 KCNJ8 ACSS1 ULK1 PC MRM3 TMEM126B DHFR PDSS2 XRCC3 SLC25A43 SDHB ACADVL MSRB3 MTFR2 MRPL46 GTPBP8 PTS AGPAT4 CREB1 POLG2 PARL ACOT9 MRPS21 GSTZ1 CFAP91 TEFM MT-ND2 SCO1 MAIP1 GLDC GATM SDS AKT1 DHODH MTG1 PTPMT1 MRPL24 PFDN4 WASF1 PNKP LETM2 ADAP2 FUNDC1 CHCHD6 MFN2 MRPL11 BSG PNPLA4 UCP3 DOK7 NIT1 ATP5IF1 GLUD1 HSPA5 NGDN MRPS16 GRPEL1 PAK5 CAPN10 NDUFA3 IDH3G PYCR1 ECHDC2 ADH5 OSGEPL1 SOD1 FAM162A KARS1 NAIF1 PEX11B CCR7 ASS1 BCAT1 ACSL6 UQCC3 GLS SFN BNIP1 AIFM2 MGME1 NDUFA12 TRAK1 TFB2M FKBP4 COX19 BLOC1S2 HADH MRPL36 MYOC SLIRP AGXT2 HAGH ACSM4 SFXN5 CHCHD2 SLC8A3 NDUFB7 BNIP3 CALM3 IRGM CHCHD4 ETHE1 P4HA1 MOAP1 MRPL27 SLC25A52 XPNPEP3 TIMM8A AZIN2 RAD51 JARID2 CRYAB LPIN1 NDUFC2 TFDP1 VDAC2 ACAD8 LGALS12 PDP1 COQ4 MECP2 MRPS18C ACSS3 LRRC59 VWA8 HIP1R TIMM8B BOLA1 EYA2 COX6C GSK3A MCUB COA6 SFXN4 OXSM SLC25A26 AGPS UBIAD1 ATP5PF SGK1 AGPAT5 SCP2 CREBZF ELAC2 PDSS1 HMGCS2 UQCC2 ATP5F1C AARS2 ESR2 GATD3 ARMC10 DNAJC19 MTLN MFN1 DAP3 MRPL47 PDP2 PRKCE SLC25A33 SOD2 TRIM39 BCAT2 RHOT1 TIMM23B PDHA2 COX4I2 PPA2 MLXIP ECSIT HSD17B10 LIPT1 TST QTRT1 NOX4 NDUFS5 ETFRF1 RAI1 MRPL55 TOMM40L NGB FKBP8 AKAP10 IQCN IKBKE BIK ADHFE1 MTFR1L NAPG ATP5MGL C15orf62 ABCG1 ANXA6 ATP2A1 HOGA1 YME1L1 MRPS30 GCSH SORD MTOR SLC25A12 NDUFB6 HDHD5 GK5 C19orf12 ASAH2 TRNT1 MECR FASTKD1 AKR1B10 TIMM23 AFG2A NOS1AP PFDN2 MRPL12 MAP2K1 ACAT1 OXA1L COX16 MRPS5 ATP5F1D SLC25A20 MMADHC PARK7 PPARGC1B RNF185 BAK1 KYNU ACACB CISD3 FECH DNAJA3 GPX1 MCCC1 ANKZF1 RPS6KB1 SPATA18 MFF PLEKHN1 CLN3 SLC25A45 PPIF PDK2 DDX1 CEP85 HTRA2 FBXW7 OGDH NDUFC1 PDK3 MRPL41 MIMS2 AK4 SUCLG1 ABCC8 MRPS22 TIMM17A MOBP COASY MT-ND6 SLC25A51 ACADL ARG2 PPM1E NOA1 MIGA1 DHX36 PDF RPUSD4 MRPL45 FAHD1 NIPSNAP2 POLDIP2 HARS2 MRPS18A MPST PIN4 SLC25A39 MPV17 CMPK2 C14orf119 DHRS2 NDUFS7 UCHL5 SLC25A21 NLN BCKDHB DNM1L TP53BP2 BLID ACOT2 ATP5PB SLC25A24 SFXN2 BBC3 LACTB2 GPAT2 EPHA4 POU5F1 MAPK12 ABCB6 TXNRD3 NARS2 BRAF MT-ND4 GIMAP5 ATPSCKMT HADHA MRPL40 LYRM4 MTX2 MUTYH UCP1 DNAJA1 AMT ARAF YRDC PTEN TMBIM6 BAG5 SLC8A1 MACC1 XPC MYCBP SLC25A11 NUDT13 NDUFAB1 AMACR GFM1 VDAC1 SLC25A15 TIMM29 TMEM177 SRC PLD6 GNPAT APOOL BAD REXO2 MYO19 SUGCT ME2 MTRFR FATE1 DLGAP5 MT-ND4L TOP3A MTHFS NMT1 VPS35
